Paper: PMC11043462
Gene lists read by software from the paper's tables and supplementary files (Rummagene). Names were converted to human gene symbols, whatever the organism studied; row order is not kept.

Column: 41598_2024_Article_56670.nxml-Table_3-Gene
Genes (10): THBS1 ANK3 GPX3 NPAS3 TRAK1 PLAU MT1F CXCL14 MT1E DPP4

Column: 41598_2024_Article_56670.nxml-Table_3-Gene_1
Genes (10): NUPR1 MAOA PAEP MT1X MT1G CADM1 SCGB1D2 ALPL MMP7 ATP1A1
